Paper: PMC11971429
Source: Rummagene, which extracts columns of genes from supplementary tables. Genes are given as human symbols even where the study used another organism, and not in the table's order.

Column: 42003_2025_7883_MOESM2_ESM.pdf-6-Gene
Genes (6): CXCL10, CFB, IRF1, SERPINE1, CXCL8, CCL5

Column: 42003_2025_7883_MOESM11_ESM.xlsx-Sheet1-Unnamed_1
Genes (2088): COMP, UTP14A, CCDC137, HGS, ACLY, MICAL1, DNASE2, TSPAN3, LSM8, RBBP7, VTI1B, GPD2, ETFB, VAMP8, FIS1, TBCE, DDB1, IFT20, SSR1, AFP, PSMD12, COMMD3, ACSS3, MRPL17, CASP4, FAM3C, RPN2, GYS1, NSUN3, ETFA, CPLX3, PPP3R1, CNN1, THUMPD1, VMAC, MLF1, PRSS35, GTF2I, TDRD7, MYDGF, CCNDBP1, SEC61G, RPS15, MTRF1, MRPS2, TNFRSF11B, KRT19, TMA16, PPIL6, CYB5R1, GOLGA7, DHX9, GNAS, VDAC1, FSTL1, NDUFC2, PNP, SIL1, A2M, ZFYVE26, PFDN4, ABCF2, YWHAB, SUN3, NDUFS1, RAN, SERPINB8, CNRIP1, ITGB2, TAF7, COL4A1, ABR, DPM3, AFAP1L1, MRPS33, RBM14, NHERF1, NSFL1C, CCDC39, PIGS, WDFY1, RPS25, RPLP0, FTL, NDUFA12, MAPKAPK3, RAC1, UGDH, CLU, S100B, RTCB, NUDC, SEC11A, ADH5, PHGDH, NDUFB3, TARS3, PAH, RSU1, ISOC2, UBE2V1, EIF4A2, TGFB1I1, NFIL3, RBM5, ATG3, VKORC1, VIM, RPS13, NFATC1, SOD1, ACSF2, UMPS, HDHD3, TPPP3, POMP, F3, TKT, PHACTR4, ECSCR, IDH2, MTURN, CD63, MFAP1, PSMC6, COX6C, YWHAE, FUS, RPL9, VCP, GID8, FBXL4, EPDR1, ALDH16A1, ISCA2, ARPC5L, ERGIC3, CTSZ, MACO1, VPS26A, BASP1, AGPAT1, CMC1, CLTC, PDIA3, P2RX4, RBBP4, SEC61A1, KRT72, HEXIM1, EIF3G, CTSD, ORM1, CCT8, PMPCB, IRAK4, SURF4, TNFAIP8, LDLR, SNX17, RABEPK, THOP1, ABRACL, SRP14, RPS3, SH3GLB2, UTP15, SMG9, TWF1, FAP, ARL2, GH1, QDPR, DDRGK1, PRKAR1A, HEY1, LACTB2, RPS24, LSM5, ZRANB3, TOLLIP, ARSK, TAGLN3, MICALL1, PPP1CB, OLA1, ATP2A1, CCT7, PTER, QPRT, GNGT2, PSMA7, SLC34A2, PGM1, GJB1, RPL17, MRPL46, CPSF6, ABHD11, CETN2, SNX3, MXRA8, STK10, RBFOX1, NPM1, STX8, MCM7, KCNMA1, ATP6V1F, LYRM9, CFDP1, POLG2, ELF5, FUCA1, MRPS26, DCAF16, TOMM20, H2BC15, E2F7, MUSTN1, ASRGL1, YIPF6, SCARB1, RPL28, UQCRC1, RDH10, YWHAH, RAD23B, SCRN1, BORCS7, COQ4, UBA1, UBLCP1, MRPL43, PTGES3, PSME1, PREP, CD47, RPL6, APOH, TALDO1, POLR2C, PLS1, COG6, DES, CCT2, STX17, COX7C, HMOX1, TMEM229B, MYO1A, PRKAG1, NDRG3, IAH1, MSH2, CTSK, PSMB5, NLE1, PTGES, NSDHL, TMSB10, TUFM, CSRP1, PAK1IP1, MDH1, CFAP418, PDIA4, HPX, ANXA2, VPS35, DDX1, SF3B5, SNX2, RASA3, BPI, TDRD5, PCMTD1, AK2, PROC, CNP, PFDN5, MCM9, TRIP6, SLAIN2, PUS7, UBE2H, METTL26, DRG2, ASB15, LRRN1, VAMP5, CEBPB, TOMM22, DRG1, DNAAF10, ALDH2, HARS1, SERPINA5, TBC1D2, ABHD14B, SPG21, BDH1, TOR1AIP1, CALU, ETAA1, RHOB, VAMP4, LMCD1, YTHDF2, SPZ1, AP3S1, POLB, PDCD11, HMGN4, BAX, CAPZA2, CAPS, DNAJB4, TSFM, PRELP, GNAT1, RBP1, PRUNE1, SPARC, UNG, USP10, CMC2, MRPL50, SMS, SCAMP3, MX1, AARSD1, PSMD13, ZC3H14, BCKDHA, SEPHS1, USP42, CPLX2, MTHFD2, CYTH2, ATP9B, MEAF6, SDHB, TG, LONP2, COL11A1, IGFBP1, TIMM8B, ANXA8, PDHA1, VPS29, RPL23, RPS17, SNX11, HSPD1, ACADSB, SLU7, THBS4, CHIA, HSPB1, SLC1A1, SNX15, FCER1G, FASTKD4, PSME2, MRPL38, FMOD, DYNLT2B, BFSP2, MPZL2, FLOT2, PRPSAP1, PSMC2, RPL23A, BBLN, PDLIM2, THUMPD3, RAB13, TUBB3, RHEB, LAMTOR5, TMBIM6, MRPL58, ECE1, IDH3A, BNIP3, MARCHF5, PMM2, PCYT2, PHYH, ARPC1B, SRP19, CHRNE, CA3, EIF3M, PLG, LGALS9, FXR1, FADD, TMEM120A, LDHB, PTBP1, RARS1, EHD1, NUCKS1, PFN2, PSMB6, MFF, ARHGDIA, EFHD2, PTGR3, ZFAND6, KRR1, DDX27, ENSA, CERS2, BET1L, MSANTD3, DOHH, DNAJC17, BLVRB, FERMT3, TPPP, BCKDK, GOT1, ITGAL, EXT2, CYP51A1, NUBP2, UCHL1, GAPDHS, EED, XPNPEP1, STK40, PSMA3, NCEH1, PIN1, PAOX, YIPF5, TMEM223, DEGS1, CPSF3, CLIC4, MIF, IDH3G, C1GALT1, SPATA6, SBDS, NDUFS2, PSMA4, DPAGT1, NDUFS7, PLP2, DSTN, CFAP206, UCK1, MRTO4, RALYL, SNX5, FBXO7, ARL3, PSMA2, EEF1A1, LRRFIP2, HNMT, CDK1, SERINC1, RABL3, PCP4L1, MAP3K7, LAMP1, SMAD2, WDR1, PRPS1, TPP1, TMEM258, F5, RAB8B, ANXA6, SNW1, HSDL2, BGN, TXN, GPI, TMEM214, NDUFA6, PRPF6, ITPR3, ZFYVE21, FECH, APOD, LYST, ALAS1, BOLA1, FBXL8, POLE4, PTPRF, CRIP2, GUCY2F, MCM6, CD163, STT3A, RPL24, MYO1C, CREM, ACTR1B, MMP9, ACAD8, TMEM263, HMGB3, PPM1K, COQ9, ALDH3B1, TTR, RIPOR2, VRK1, SAMHD1, MAGOH, ACADVL, FXYD1, DNAI7, PRKAR2B, ECHDC1, APOA4, ANP32B, SERPINA1, LLGL1, PFKL, HSP90AB1, GGCT, TUBA8, GSS, HSPA14, SMARCAD1, NECAP1, SPART, PIK3CA, MAPRE2, MDH2, GRPEL1, CMTR1, STRN3, ACO2, FAM234A, KRT5, GSTA2, FDX1, HBB, LHCGR, PPP1R1B, TPP2, RPL8, HIBCH, ZNF668, H1-2, MARCKS, SSNA1, IGSF11, MRPL45, TIMM21, CCDC25, DRC7, RNF13, FAM107B, CFAP20, TF, GNA14, PRP4K, PMVK, NACA, STIM1, TEDC2, ARMC8, PTMA, FANK1, RAB3C, APTX, PCBP1, TRIP12, IGFBP3, CCDC124, MCM8, ERP29, KRT78, KIF2A, CSTF2, TCAF2, PLN, ALDH4A1, EIF4A1, CAND1, NUTF2, NDUFS4, TMLHE, HYAL1, AASS, FHIT, PDHB, KNG1, UFC1, PPP4C, EDF1, TAX1BP1, CAPZB, APOC3, GC, GAA, C4A, HIBADH, FSCB, UBE2Q2, RPL39, DHX36, FKBP2, RPAP1, SFXN3, NDUFS3, RIBC2, PYGB, AHSP, SH3BGRL3, WARS1, DYNLL1, TUBB6, NPR3, MTMR2, DPM1, TFEC, CENPO, HINT2, AMOTL2, RCN3, PSEN1, RPL7, LRRN4CL, CFTR, SNRPA, KRT28, SPNS1, TRMT112, RNF126, MRPS31, RPS18, VNN1, GMFB, APOA2, PPIC, METAP1, AP1S2, BRD2, RPL36A, MAPK1, PSMD3, AFG2B, KPNA1, STAT5B, FABP1, ETV6, INKA2, TRIM17, HDHD2, RPL13, FHL3, ACADS, MRPS23, APIP, POMGNT2, MTX1, RNASEH2C, ALDH9A1, KIF3C, HMGB2, SMAD1, LTBP2, SELENOP, TRABD, UBL7, RPS10, KRT79, CCDC86, NAT1, ERH, SMU1, NCF2, NDUFS8, PSMB3, GRWD1, ACAA2, FKBP10, VGF, SRY, PDP1, TUBA1C, HSPA9, RHOT2, PRDX3, DBT, GNL3L, QKI, DHRS9, CCDC175, NSRP1, BAIAP2, PPP2CB, NME2, FGG, FDPS, TEKTL1, ARPC1A, RPL27, LRRC72, WDR91, FKBP9, ARG1, OPLAH, SUMF1, RRP15, VAPB, PSMA1, ANXA5, PRKAB1, NLN, B2M, NDUFA9, SMAP2, ITGA5, ETFDH, SELENOT, PSAP, PPP3CA, GJA4, TGFB1, TPMT, AHCYL2, PSMG3, PRPF19, MRPL55, SOCS2, GOT2, INHBA, CAPNS1, MAPRE1, ARPC3, RPL35A, OCIAD2, RAB21, RPS9, MAP1S, NFYA, TM9SF4, COMMD4, KRT8, SLC25A3, RPS7, ZSWIM8, NDUFB7, DCTPP1, TCF21, PITPNB, MAT2B, NDUFB1, POLR2I, UBL5, SHOC2, CCNC, RPLP1, LMAN2L, TRAPPC6A, CKB, PSMB8, CLCC1, STAT3, TERT, PPID, SNX8, KCMF1, PYGL, SEC14L2, ARCN1, RPL35, PPOX, CRYZ, MYO6, RPL4, DPH5, PFDN1, COX5B, NDUFB10, PFDN2, SEC23B, DNAJC6, ITIH1, RNF20, NDUFV2, MAOA, BCAM, C1orf116, UBE2N, MSANTD4, PQBP1, EIF4G2, BABAM1, FBXO28, POLR3D, LGR4, ADPGK, NOL9, PDLIM4, CFL2, KIF2B, CDC42, CSRP2, MPI, UBE4A, TXN2, TIMM23, SNRPD1, F9, MTHFD1L, CDC50A, MARS2, CAV1, PYCR2, S100A2, TIMM10B, RAB11B, STPG1, DDX47, KRT10, CMAS, EEF1A2, MTM1, GCDH, ADSL, SLC38A7, SCLY, EIF2S2, LETM1, AP3M1, SH3BGRL, MMP2, USP4, RBP3, SELENOS, IMPDH2, CLCN7, TMEM11, S100A13, DRAP1, GNPDA1, CNPY4, EMC2, METTL14, PEX11B, CAT, NAP1L5, TPM2, SIRT5, PSPC1, LSM4, LSG1, RPP40, GLMP, EXOC3L1, TCEANC2, SRFBP1, GTF2B, IVD, RIDA, KRT81, TUBB4A, ENOPH1, ACOX1, RBM44, ARFGEF1, SEC23A, MARCKSL1, GCSH, GBA1, ABHD16A, COMMD5, CALD1, RBMS1, DICER1, C7, MGP, MMGT1, TIMM8A, MTAP, EIF4E, VDAC3, ITPR2, BCCIP, PRKCSH, PDXK, WDR18, ALDH1A1, FBLIM1, APRT, LYPLA1, ARRDC5, RPS8, HP, TXNDC12, SURF6, COL2A1, CYSTM1, PLCD1, GAL3ST1, ROCK1, AP3B1, SIKE1, MVD, SSB, OAT, MRPL14, TLR3, CRIP1, PRKACA, SNX29, DYNLL2, AHCY, COQ6, CTSH, AP2M1, CNTN1, ABHD10, ITIH4, CTNNA1, MB, RPL37A, PPP2R5E, CPNE1, RPS16, PGP, PMPCA, CCT4, CDH2, PDCD5, SUPT4H1, ATG5, M6PR, SNRPD2, PLBD2, PRDX6, HEBP1, HMGCS2, PLSCR2, EIF1AD, PSMA6, PPIE, CD81, MOB3B, ABHD12, NAGA, UCHL3, COMMD1, FKBP3, UBE2D3, NMRAL1, CZIB, MYH2, COLEC12, NIFK, SCIN, MYL6, PVALB, SBSN, HTRA2, TRAFD1, RABEP2, CYP2U1, FETUB, RPL5, BOLA3, PACRG, ANKRD61, DDAH1, THSD1, ATP6V1A, MRPL18, CCZ1, ARPC4, TMOD1, PHKG2, CPN1, SWAP70, COPA, DNPEP, ATP5MJ, TM9SF1, NDUFB5, MOCS1, TCEA1, GMPPB, CORO7, STRAP, RNF181, COXFA4, CNPY3, LMBRD1, RPS19, PECAM1, DDAH2, MAPK7, GGPS1, EXOC8, HSBP1, RNF8, HNRNPA1, HSPB8, ZNF512, SSR3, MRPL42, FDX2, CDIP1, PRDX1, ADAMTS4, PALMD, RENBP, DCN, ARF4, CD14, NGDN, ARL15, PSMA5, NUCB1, MSR1, RPL18A, RANBP1, SNRPB, TUBB4B, PDE12, HSPH1, OGFOD1, OLFML3, RHOH, TUBB2B, DOK2, CAB39, SH3GLB1, KRT7, COG8, TGM2, RPL14, FN1, ACBD5, PKN1, VPS33B, KTI12, SUCLG2, RHOU, MPZL1, BNIP3L, HP1BP3, RUVBL2, COL10A1, TSR2, LAMTOR2, YKT6, KCNV1, SND1, TUBB, POLE3, ITGA3, DDI1, UBA5, MRPL12, EIF3L, KRT80, RBP4, PKIG, APCS, ARGLU1, SPCS1, RPS15A, AMH, FAM114A1, PPP1R2, RIPK2, PLS3, RPRD1A, S100A9, RPS6, PON2, GPX8, SPCS3, KLKB1, PIGR, GPC1, PCNA, MBLAC1, MYF6, C3, RTN4IP1, TES, RPL27A, RTN3, RNF113A, CIAO1, ZNF34, CAPZA1, EIF4H, EI24, PLK1, AFG3L2, TPM1, COX7A2L, PPIB, METTL17, MRI1, SAE1, RDX, CYP20A1, NDUFB6, SF3B3, GLRX3, NTPCR, ERLIN2, NAP1L1, MYOD1, MYLK, COXFA4L2, PLAUR, MCM5, HPRT1, S100A16, TOMM40, BSDC1, CYRIB, COL17A1, SUCLG1, MRPL11, CHMP1B, LIN7C, MTPN, CCDC22, PRKAR2A, SKA1, GFPT2, POLR2E, CD9, MAPK1IP1L, STX4, MST1, LMF2, IMPDH1, GNAI1, ELMO2, KGD4, TIMM9, NASP, CRABP2, PRPH2, ITM2B, ALPL, NDUFA5, CLIC1, PRX, PRPF4, GNS, ANGPTL1, PPP2R1A, CTH, PSMD9, SYCP3, NOS2, TSLIG1, HBS1L, AP2A2, VPS4B, CSE1L, TPM3, LIN7B, MRPS5, MAP4, AK1, UBE2B, SNAP29, RSL1D1, CRELD2, RAB5C, RPL18, PFN1, RPS26, TATDN3, GALM, VAC14, ACBD7, SLC25A19, DNAJB12, FXN, CHAD, COL3A1, DPH1, F11, CWC27, SGCG, OXR1, ABCC1, PIH1D1, PNN, SF3A1, UFL1, SMC1A, RABAC1, PRAF2, DNAAF3, ATP5IF1, CDK4, ATXN10, NEIL3, RAB6B, FAM81B, IGFBP4, MAIP1, DDX19A, ERCC2, SCCPDH, RPL26, APMAP, KRI1, PSMD8, HMBS, MAPDA, RSPH3, APOE, VDAC2, PHB1, RPL31, ARL8B, GLB1, EXOC3, UQCC2, CDS2, FEM1C, ITGA2, FBN1, GLUD1, JCAD, BLOC1S1, DHX30, INPP1, COL11A2, PSMD11, GNA11, NFX1, RTL8A, PAIP2, PSMB10, PSMG2, TMED9, PSMB4, PDCL3, ANKMY2, GK, SZRD1, AZGP1, ROCK2, THOC7, ITM2C, LSS, MYH10, ACTA2, RAB7B, RPL19, EEF1B2, ARPP19, AAMDC, BTBD9, COMMD9, NDUFB2, TPT1, RAB8A, TRAPPC11, GTF2H2, FSHR, STK25, CIAPIN1, IRF3, ADA, UFM1, PNMA1, MVP, MTMR9, VAPA, FAS, ARR3, FDXR, UQCRFS1, MAP10, APOA1, RABL6, DNAJA2, SIRPA, MRPS11, CYB561D2, DHRS11, FBXO39, CLPP, C1S, SCARA5, ACTN1, DERPC, RPL38, NXF1, ANXA7, YIF1A, CHI3L1, USP14, CPB2, RAP1GDS1, DCTN3, CEBPD, ALDOB, PDIA5, ABHD2, PC, ISOC1, SERPINB6, COG5, AIF1, CNDP2, MRPS27, MOV10, GCHFR, PTMS, EIF2B1, NDUFS5, PSMB1, ATP5MG, RPS21, SNU13, PAF1, DNM1, ALDH6A1, MRPL13, PDXDC1, HSPBAP1, SORD, COA6, LAP3, ENKUR, ITGAV, S100A1, TATDN1, A1BG, SAR1B, GALK1, CTSS, PPIH, SCN2A, CNN3, CD151, DHFR, S100A10, CLTA, SPR, PSMD4, PRDX2, MRPL22, NDRG2, RAB1B, MMUT, COPS7B, GPD1, MTHFR, NAPRT, NDUFB8, OSCP1, RNF220, SUCLA2, NAGK, GCNT3, CCDC190, CAPN1, PLA2R1, CDC37L1, RPL32, HACE1, APEH, TUBG1, GNG11, UCHL5, GSTA4, RPL37, SDF2, ANKZF1, DYNLRB1, TSPAN6, SCO1, NXN, CEP290, IER3IP1, CA2, PFDN6, H2AZ2, TAGLN2, DNM2, FABP4, DNTTIP1, ZNF326, MRRF, MRPS22, DDOST, JUND, FKBP4, ACTG2, DBNL, PARK7, PAPOLA, KIAA2012, USP21, ETHE1, DDT, PRDX4, COL1A1, PPIL1, HNRNPA2B1, ASNS, UQCRQ, ERAP2, STIP1, PSPH, RAD23A, PGLS, GLUL, STOML2, EIF2B4, F2, RPS12, BACC1, GAPVD1, CYBA, NDUFB4, DPY30, CEP41, ATP6V1B2, BTF3L4, IST1, WARS2, ADSS2, AKR1A1, MON1A, BORCS5, SNX4, MMS22L, ARL1, SCG2, COX19, NENF, RHBDF1, UQCRH, TMEM256, CSK, EMC7, ANPEP, RPS29, DNM1L, ATP5MF, CAP1, ESD, RAB27B, ACO1, COPB1, RPL29, DENR, TSC22D1, DPYD, HADHB, OGDH, XTBD1, PDLIM1, ARPC2, SSR4, COPS4, TBCD, RHO, NFYB, FHL2, SFXN1, GMPR2, POGLUT1, UQCRB, PHB2, QARS1, TMEM115, COTL1, CNN2, LHPP, ICAM1, IL6, HSP90AA1, CHCHD6, MED10, UACA, ITGB5, MRPL52, ARFGAP3, TMEM100, SNX1, CFD, MRPS30, GTF2F2, IDI1, ATP6V1H, SCP2, DCPS, PDLIM7, AHSG, AAK1, COPS6, GART, CTSC, HRG, HSP90B1, HSPE1, GALE, CPNE6, ZDHHC5, ACAT1, MRPL27, INTS9, VPS25, GCLM, PIK3R1, FYN, BRMS1L, MFGE8, DBI, GLT8D1, ALCAM, TMEM106B, PDRG1, WDR77, MMP14, CRYZL1, EIF2S3, GPALPP1, KLHL13, DHODH, PSMD7, ACTN4, TTC1, ACTG1, RPS5, MEMO1, MYO1D, XDH, NNT, MRPL28, CDH1, FSD1, DAG1, COPG2, ATIC, H1-0, CCDC47, STXBP6, ITPA, CAPN2, TRIM21, GNPDA2, MTR, NDUFA10, SPTLC1, ASL, GABARAP, GOLT1B, PTGR2, HEXA, CAV2, DCPH1, ARSA, MFSD1, DAD1, EIF2B2, DYNC1I2, RPS11, GOSR1, CACYBP, HK1, PPP1CC, SGTA, RPL10A, SERPINH1, RPL11, NFIB, RAC2, CYB561A3, LLPH, GNB1, RPL3, KITLG, VPS28, VMA22, VPS36, ATP2B4, TRAPPC5, ALAD, ROGDI, DERA, SAMM50, AIMP2, GNPTG, RAP1A, TXNRD1, DNA2, MSN, PEX3, MAN2B1, RPS27L, METTL21A, NOL11, SERP2, PCYOX1, GAP43, RAD9B, INIP, NECAP2, DCTN6, NEDD8, DNAJB6, ZNHIT2, ITPR1, LRRC59, RPLP2, CWC15, GTF2F1, ADRM1, CCIN, C9, PSMD5, TIMP2, MRPL10, LASP1, CLIC5, SNRPG, PNPO, FABP3, LRRC3, GNB2, NTHL1, TMEM126A, DNAJB1, PLAU, GPLD1, ENO3, CPT2, AKR1B1, RAB18, LRRC25, ZWILCH, CBR1, LAMTOR1, UBTD2, TOPAZ1, RBM42, ASAH1, DPYSL2, SLIRP, HPCAL1, RPL30, CHMP2B, SAP18, NPC2, HMGN3, RPL15, MRPL49, PIN4, ACTN2, UBC, ACSF3, CAPRIN1, TFAM, AFM, TTC27, TPRG1L, WASF2, PSMC4, HIF1A, P2RY2, CALCOCO1, IDH3B, USP15, TBCA, PPWD1, RPL13A, LIMD1, MSRA, LOX, CDH5, COL4A2, OS9, EIF4EBP1, RPS27, CTBP2, CNOT10, ARF3, MCM3, CAPG, AOC3, HSPB6, REXO2, GPX7, GTF2E2, CTSB, CS, HDDC2, THBD, LSM3, GPX1, SUGT1, BCAP29, PGK1, MMAB, PTGDS, ELP3, TMED1, ARHGAP29, ETF1, NDRG1, FABP5, YWHAG, P4HA1, NUDT16, ATP1A1, NMNAT1, STXBP1, ARG2, SEC24A, REEP5, PCCB, DSE, HPCA, HDAC1, SPESP1, MICAL3, RPS2, ADI1, ALDH7A1, RBM8A, PRDX5, AQP4, BLOC1S3, COMT, HAGH, CDKN2B, APOC2, RRAGA, ARRB1, MYG1, THTPA, CFL1, CHMP4A, YWHAZ, CLPTM1, SLC16A1, NOB1, UQCRC2, MRPS6, ANKRD39, PIK3R2, PCK1, CD37, PPIA, MAP1LC3A, RELL1, TIMCC, IDE, C1QBP, NT5C2, ITGB1, C4BPA, EFCC1, TTLL1, FAH, RPP25L, RPS28, MPV17, HABP2, TRAPPC1, ARPIN, ATP5F1A, SULT1A1, LZTFL1, FAM53C, RPS4X, SGK1, CHAC2, TMEM59, IGFBP6, RABGGTA, ITIH3, PGLYRP1, SVIL, EFHD1, FDFT1, TSN, KPNA7, CDC37, RIC8A, SLC1A5, NPL, MUC19, UNC93A, PCNP, DNAJB11, SCG3, COL9A2, SSBP1, POLR1C, ERCC6L2, ARPC5, FGB, NDUFA8, LTA4H, EEF2, NDUFB11, ENO1, LBH, ACOT9, FGF2, MYD88, STX5, DNTTIP2, PLRG1, METAP2, CAMK2D, TRADD, AP1M1, KRT83, LGALS3BP, RPL36, ACP1, SH3GL1, NOP16, LDHA, HTRA4, QTMAN, MAT1A, ANXA3, KRT17, TMEM86A, FASN, ACSM1, FBP1, GTPBP1, RRS1, ZC3H15, PRKCA, CLEC3B, ECHS1, AIP, CAST, DDX4, SH3BP5L, CDH13, NEFL, WASHC1, SUMF2, RBMX, LAPTM4A, DLST, SAR1A, TRIM56, PTRHD1, RPL12, BHMT, VASP, ALAS2, MRPS34, PRPF3, ZFYVE27, APEX2, WASL, H2AC20, NDUFA2, IFT57, CCT3, POMC, NAPEPLD, SMAD4, ALB, PITPNA, EIF5A, CD44, COX5A, SDC2, PMF1, NARS1, LAMTOR3, ANKRD54, RAP2C, LANCL1, LRRC39, GLYCTK, COMMD7, YWHAQ, ATP1B3, GSN, JUP, FUT1, OSTF1, RPS3A, PGRMC1, CRBN, BYSL, STRBP, USP13, EEF1G, MRPS18B, SYNGR2, CTNNB1, SHC1, AEBP2, COG4, HNRNPH2, COPB2, MBOAT7, PCMT1, ACADM, AP2S1, FGA, CSN2, PLD2, REXO5, FUOM, HDGF, GNG2, PPP1CA, POR, ISG15, STMN1, CHRNB4, VTA1, DAP, ASPH, CCK, ATOX1, CCDC42, EEF1D, MMS19, RAP1B, NAP1L4, MCEE, PLD3, AMDHD2, GSTT1, NIT1, SASH3, PYCR1, PPM1A, MX2, CLGN, RILPL1, STK38, CUTA, DHDH, PTPRN, WDR12, RND1, SDHAF2, TPI1, PAM, LRRC8C, NHLRC2, SERF1A, BPNT1, H1-3, CCT6A, MTARC2, LGALS1, FAM162B, GJA1, CLDN18, RBMS2, LTV1, ZFPL1, AP1M2, RANBP2, RBM22, KIF22, ARL6IP6, RPS23, PSMD6, JUNB, SNRPE, RPS20, CDC5L, SUMO1, STARD5, NOSIP, FKBP11, AP5M1, CYBB, MAFG, PIP4K2C, CDC27, RPL7A, MTCH2, UGP2, CTNNBL1, SMUG1, MIA3, MYH7, GSTP1, NIF3L1, RPL22L1, FLOT1, U2AF1, THEM4, MRPL9, BAG5, PSMB2, PPP2CA, NMI, ILKAP, HMGCL, MEDAG, FUNDC2, PNO1, TMED5, PSMB7, OMD, PCBD1, SF3A2, MTTP, F7, RAB5A, RNF169, SHMT2, PGAM1, NEMP1, GLTP, CYC1, BPIFB1, TENT2, NDUFS6, S100A8, R3HDM2, RANBP10, SRP54, DNAJA1, RAB3IL1, UBE2L3, DGKA, SDC1, ERCC6L, FAU, DARS1, ACE2, TMEM237, GON7, MBL2, DNAJC11, FADS2, PAK1, TBCC, SH3YL1, SSR2, TBC1D1, FNTA, TMCO1, IFT43, SNRPC, S100A14, SOD2, RNPS1, ENY2, PSMG1, SDR39U1, STX7, COL1A2, SERPINB1, PNLIPRP2, NUP93, LSM1, DCTN2, PRSS1, LCMT1, ELN, ZGPAT, SLC2A8, DNAJC5, MYOZ1, TEKT2, MNS1

Column: 42003_2025_7883_MOESM13_ESM.xlsx-BCG_UP-Protein-protein_interaction_of_upregulated_genes_BCG_vs_Uninfected; 42003_2025_7883_MOESM13_ESM.xlsx-BCG_UP-Unnamed_1
Genes (332): RASAL1, TRPA1, NR1H3, NGF, HTR1B, CDH16, CYBB, TF, STC1, PREX1, COBLL1, SLC4A4, ID1, GALE, CXCL2, PTPN1, MDM4, SEMA4B, TMEM164, IL1R1, FABP3, PEX5L, EPHB1, FOS, RPS6KL1, EREG, SLC16A2, ALS2CL, EFNB1, CDYL2, CXCL3, ECE1, MT3, PAPLN, MELTF, TNFRSF11B, CD34, HSPA12A, ARFGEF3, DYSF, HIVEP2, NINJ1, SLC13A5, MVK, ISG15, MYO18A, CXCL8, EDNRA, KL, DHCR7, NPTX2, JUN, CFB, GDF15, HAL, CHSY3, SLC7A5, HMGCR, CCN3, TRIM62, SLCO4A1, SREBF1, SDC4, CALCRL, FGFR3, CXCL5, NQO2, ITGB3, SLC30A1, CYB561D1, SLITRK5, ATG4D, HIVEP3, FDFT1, IKBKE, TGFBR1, BHLHE41, GTPBP6, RSAD2, SPINT1, LRRC8E, S100A8, STMN2, PLA2G4A, TINAGL1, INSIG1, PIK3C2B, TNFSF9, NEFM, PI3, SUSD2, SCARB1, FBXL19, TM7SF2, CSF2, SEMA6A, LSS, SAA2, OLR1, RAMP3, IL36A, SLC2A1, GLI3, ZDHHC8, SLC28A3, POLR2A, MMP3, PRUNE2, GNG4, RAD54L, CYP27B1, TLE1, BCAM, ANKRD52, ITGB4, CA12, DGKG, INPP5E, IGFBP5, HMGCS2, WIF1, DNER, FASN, TGFB1, SLC2A4, DUSP16, ZNF446, MSMO1, SERPINI1, ZC3H12A, SERPINE1, HMOX1, EPHB2, IGF1R, PTGS2, THEMIS2, PRDM1, AMIGO1, ABLIM1, SGSM1, PLAUR, PKIA, SPPL3, CCL20, IL1RN, ALDOC, MUC1, NRXN2, SLC6A2, ACSL4, KLF5, CCR5, B3GNT5, ADAMTS5, INPP4B, ITGA3, FOSL1, BMP7, SLC39A14, MYO5C, FOSB, NRG1, SMOX, MMP1, SLC27A3, NR4A3, CASKIN1, NRIP1, CCR3, MME, EFNB2, ADAMTSL4, LIF, RAC2, SLC7A8, MCCD1, SLC46A2, SLC6A12, STARD4, PVR, LVRN, ZFHX3, PLAU, RIBC1, LDLR, EBP, JAKMIP2, SEMA6D, MOB1B, LRRC8C, LAMA5, CCL5, IL6, SLC26A6, NOTUM, HSD17B7, FZD5, CHRNA3, CSPG4, MT2A, TNFRSF19, EDNRB, LPCAT3, ARRDC2, PLXND1, MCAM, KCNK1, IL1B, SIK1, NOX1, GALNT5, KIRREL2, SERPINE2, HMGCS1, CYP51A1, LPIN1, DHCR24, TRIM8, IL1R2, WNT5A, S100A9, ACSL1, TCF20, IDI1, PLEKHM3, BCL9L, FGF2, SDS, NLRP3, SMAD7, GALT, FADS1, CDH23, NEURL1, RND1, NEFH, NTN1, MAP1S, HIVEP1, RERG, LAMA3, IL1A, SLPI, SOD2, OPRK1, H6PD, NCF1, KIF21A, MT1E, MVD, CCL11, HS6ST1, RNF149, LRRC8B, SVOP, TMEM25, MMP13, SEMA3E, COL15A1, SCD, HCK, ZSWIM6, HSD11B1, EPHA4, SLC2A6, ZNF385A, PRKX, SLC3A2, SLC39A8, IRAK3, PHKA2, FNDC3A, ISM1, GATA2, SERPINB2, EDN1, PROCR, LRP8, CAMK4, ITGAV, ACLY, EP300, ACSS2, SREBF2, SLC16A6, GTF3C1, CYP26B1, IL33, TIGIT, ELOVL6, PPP2R5B, PHLDA1, UNC5B, TRIM6, ATP7B, FGF23, GRIA3, PROKR2, NFKBIZ, CSF3, TENM1, THBD, MADD, NLGN2, DDR1, FLRT3, PGP, AVIL, BCAN, AGRN, EIF4EBP3, CA4, PTGER2, IER3, IL1RAP, KCNH2, PDE1C, SQLE, SDSL, KCTD17, LTBP2, HSD17B1, ACAT2, ODC1, GLS2, FDPS, SLC1A1, TP53, CYP1A1, TNFAIP3, NSDHL, CCL26

Column: 42003_2025_7883_MOESM13_ESM.xlsx-M_tb_up-Protein-protein_interaction_of_upregulated_genes_M_tuberculosis_infection_vs_Uninfected; 42003_2025_7883_MOESM13_ESM.xlsx-M_tb_up-Unnamed_1
Genes (1229): CGREF1, UCKL1, BHLHE22, MYRIP, BCL6, MRAS, ALDH1A2, PARP10, CFB, RIPK2, LLGL2, IRF1, TBX19, IQSEC2, MTSS1, TAB1, XBP1, ALG13, ELMO3, PDE1B, SH3RF2, NXNL2, SBSPON, FAM162A, KIAA1671, EMP1, CXADR, MYLIP, CDKAL1, LOXL3, TGFBI, SHFL, LLGL1, NVL, PLOD1, NXPH3, RNF39, CRB2, ALDH1A1, ITGB6, RASSF1, ITGA11, ATCAY, YIF1A, TTLL3, PLEKHF1, FPGS, ZFYVE19, CTSK, ZNF277, SLC6A20, BCL2L11, CCDC88B, SBNO2, DTX3, COXFA4L2, ORAI1, ECI1, APLN, CNKSR1, AFAP1, CBS, RIPK4, FAM174B, MFHAS1, CBLC, ABCB6, GRB7, DKKL1, VSIR, ANGPT2, ERRFI1, CALCOCO2, CLK1, SAA2, CLIC1, IFIH1, HDAC9, HEXIM2, INSIG1, DSP, MORN4, GADD45A, MVD, ASAP3, RNF43, KIF5A, ACADS, POLK, ARSI, COL8A1, PPP1R13L, PLIN2, GRIA3, GAMT, AKAP8L, GOLPH3L, MPI, P4HB, BUD13, RRAS, GALM, ADORA2A, ITPR3, RASSF9, ZFP36L2, NFKBIA, CSF2, WWC1, SCD, PDGFB, RAB25, CARHSP1, SUMF2, THBS3, TNS1, TINAGL1, FAH, PLCD1, NLGN1, TBL2, SMG7, RFTN1, CLU, PDGFA, YIF1B, KIZ, HYAL1, AVPR1A, TCEA1, STRADB, LAMC2, ESRP1, DUSP10, FGFR2, ISM1, KLHL36, FBN1, SLC37A1, SLC2A8, SNAP25, COL4A6, PROSER2, RAB9A, MTMR9, CLSTN2, SUSD6, POLL, ISG20, SMOX, ZFAND1, B4GALNT4, NCALD, PKP1, IRF3, NOS2, DDR1, POLD2, HIVEP3, CREB3, ELF3, NDP, IRX3, ITGA6, ASIC3, HSPBAP1, RCE1, ASL, SPARC, P3H2, PLCD3, LPIN3, IFT52, GTF2IRD1, ACKR3, EXOC3L4, PHGDH, NECTIN4, CABP1, IRX5, MAP3K13, CHRD, EEF1A2, SEMA4B, CREBZF, ITFG2, TACSTD2, RNF19B, HOMER2, TNIP1, TPD52L1, PPP1R18, NEFH, PKP3, RCL1, KLHDC8B, ZNF185, TNFAIP3, KRT7, HERPUD1, ATXN3, EPHB2, YARS2, IGFBP1, PIP4P2, PARP3, CRABP2, ANKRD37, DTX3L, THAP5, RAB3IP, NT5E, SCEL, KIFC3, CEP95, RASSF4, SEMA5B, NRP2, DSC3, SPOCD1, RABEPK, SV2A, WDR73, TGFB3, RAB11FIP1, PLEK2, FAHD2A, PACS1, CDKN1B, CES2, TAP1, PACS2, STRA6, RBP4, TMCC3, ASPNAT, BCAR3, ZBTB8A, TRIP4, SLC44A3, DECR2, TUFT1, ING4, POMGNT2, COL17A1, TFPT, TRIP6, BCO2, STARD10, IL17RC, ADGRG1, WRAP73, ATP7B, TMEM198, SH3BGRL2, COL4A5, SLC12A9, HSD17B13, MAPK11, OCLN, S100A2, WARS2, DVL2, SEC22A, HSD11B1L, TCF20, KRT8, CDH13, TMEM214, MEF2B, PDP2, LAMA4, MYO5C, NOL4, KCNMA1, ITPKC, ADAMTSL2, EPS8L2, DQX1, SEMA3E, CASTOR1, CORO2A, ESRRA, IL20RB, VPS37D, EFHC1, SNTA1, CD200, CGNL1, VNN2, UBC, BMP7, MOV10, S1PR5, CCDC125, LOXL2, ALS2CL, KCNQ1, MUC20, PRXL2A, EYA4, GNAT2, DDX41, CA9, SLC2A6, ICAM1, MLF1, TRH, NFKBIB, CXCL10, MYZAP, PYCR1, ALDOA, RAB3B, ECH1, EMX2, PACSIN3, BCAT2, SYNPR, GADD45B, ZBTB25, ALKBH1, RCN3, PPM1K, STAMBPL1, ISG15, RAB30, VWA5A, HOPX, FN3KRP, RPH3AL, TMED3, PCGF1, TCEA3, TYRO3, MELTF, FLAD1, PINK1, TBC1D10A, EPHA2, AKR1B1, CPNE1, IRAK2, MFSD12, TMEM51, CELF6, ST3GAL4, BANP, MTPAP, COL5A3, CNNM2, GAB2, SLPI, DXO, SETDB2, RNF113A, CACNB1, FNDC4, SEMA3B, AQP9, TNF, TMEM121, QSOX1, LDLRAP1, LGI3, CIB2, BEX2, PNP, ZBTB7C, PPP1R14C, CREB3L1, PTPRU, FHIT, KCTD16, AUH, BAIAP2L1, ZNF143, OFD1, NFKBIZ, MTMR4, FMNL3, TSPAN13, FAM149A, CBX7, HOOK1, RNH1, CHN2, ABLIM1, ZNF395, SYBU, PKP2, P4HA1, PPP1R15A, PLAT, PPP1R11, NAT14, SEPTIN4, ARHGAP23, AP1M2, SSPN, MRPL28, STK38L, RASEF, TIPARP, ABCG1, ROGDI, APOA1, OLR1, SMIM3, TUBB3, IRF2BP2, STX3, ADAMTSL3, ACOX3, ITGA3, ANKRD6, PRSS53, RASGRP3, GPAT3, OSBPL6, SIAE, FLOT1, CNKSR2, SLC26A11, BABAM2, ABHD2, PRSS8, SLCO2A1, IGFBP7, SARDH, GOLGA5, CCL5, EPB41L3, FST, PARD6A, LOXL4, PML, TMEM63C, ASPHD2, HES1, SLC41A1, SRD5A1, IRX2, SCLY, CATSPERG, RASSF5, MTO1, FSD1L, PRDM12, ANXA8L1, CIPC, CLEC18C, GUCY2C, CDKN1A, STMN2, MALL, LAD1, RAB24, RAB6B, FTO, MAL2, PRKCQ, USP18, DDO, LIMS2, SAT1, TLR3, KRT5, BCAM, NXPH4, DNAJB9, GAPDH, SAXO6, CYP7B1, CLCA2, MYORG, KLF7, PCDH1, HDAC11, DHRS3, EZR, ZFP36, MYO5B, ERO1A, EML2, MAPT, BIRC3, CXCL16, RAC3, NFKB2, SERPINE1, MAP2K6, TLE2, IFT22, GAS6, SPNS2, VIM, DZANK1, SMTN, HOXC4, CA4, PTPN13, SNAPIN, NMRAL1, ADAMTS4, SNRNP48, KCTD9, DNMT3L, SOX9, UBXN6, DSG2, SLC39A13, BSPRY, TNK1, MSLN, MYNN, SLC2A1, RABGGTB, SEMA3G, FDFT1, DHX58, IL1RN, CELSR1, MAP3K1, PCBP4, CARMIL2, RGS9, PLS1, PDLIM4, BHLHE40, TMEM158, PALM3, LRWD1, INHBE, ITGB4, MFSD2A, SERPINB2, ADGRG2, TRIM63, CHST15, SCN9A, POLR2J, GRIN3B, FAM131C, BTC, PCK2, ZNF697, IL15RA, VEGFB, SYT11, FBXO4, UPK1B, HK2, PRRG4, GYS1, SNX33, MADD, NRBF2, PDE6C, ZNF423, GRHL3, BHLHE41, WASHC1, NECTIN2, ANO1, SIAH1, DUSP26, RELB, TRAF2, UBTD1, SYTL4, MARVELD2, MUC1, LNX2, RNF122, GJB2, CLDN3, ARHGEF37, TBC1D2B, WDR25, LAMB3, HID1, KLC4, MRPL17, SERPINB5, C2CD4B, MKS1, NT5M, SARS2, RASSF7, GIPC2, PRKCZ, TGM1, POLR2M, TGDS, LIPH, TFEB, NSMCE2, NR1D1, VPS37B, TRAF7, RSAD2, SNUPN, CYFIP2, CAMK1D, BLOC1S2, WFDC2, MRPL2, GCA, ZNF667, TRIM11, GRAMD4, ZNF75D, NUP210, CDH24, ACOT9, GMPS, PAN2, ACD, CARNS1, WDR45B, MYCL, DNAJC6, IGSF5, ST6GALNAC2, QRSL1, FXYD2, TOM1L1, MMUT, TANGO2, PRELID2, GNAQ, MMP13, YARS1, SLC33A2, REPS1, PODXL, FRK, ATP13A2, KRT17, STOX1, AS3MT, PI3, AVIL, ANO9, THUMPD2, AKR1E2, F3, ATXN2, ERC2, SLC43A1, MAP4K2, ADAMTS16, TRIM3, SPTLC2, CYP27B1, PDGFRL, COMMD9, DBT, PLP2, SAMTOR, SERINC2, TC2N, RASSF6, PARP9, UBE2L6, ASS1, MITD1, ABO, GABRB1, KCNA1, EMILIN2, TEF, CD74, CNTNAP1, HORMAD2, DHRS11, NGF, TMEM59L, TNFSF15, MMP15, PTPRCAP, RBCK1, ATG4A, LPCAT3, PLK2, GJB3, TSPO, GALNT3, CXCL8, PCBD1, RAB3A, IMMP2L, PKIG, STBD1, SLC18A2, PPP1R14A, DLGAP3, BID, DSG3, PATL1, TRIM25, DGKE, MBNL2, HSPA9, ANXA1, PEX10, IFI6, MIDEAS, TMEM135, NIPAL2, SLC25A40, RTKN, FBXO31, B3GAT3, ABHD18, GSTT1, KDF1, IER3, VNN1, PIM2, SNTB1, MOB2, CADPS2, OPRK1, PSMB9, DBP, SYT9, SYT12, KCNT2, PTGES2, KCNA6, BBX, MINDY1, UQCC5, IRAK3, AGRN, NDRG1, EGLN3, ACTR8, ZC3H15, STAM2, CASKIN1, TMEM187, FBLN2, CD24, VWA1, SDC4, GPHN, NR3C2, IBSP, KRT18, PLEKHB1, FOXD2, ZDHHC9, PARD6B, TPRN, TRMT10B, KIF13A, ATP1A2, MYLK2, SREBF1, GOLGB1, NDEL1, SUSD5, PPOX, EPPK1, ARFGAP3, PPEF1, DHODH, DDX25, LRSAM1, STAP2, MVB12A, NANS, PPP2R2C, HCRTR1, SLC5A2, KCTD14, KCNB2, ALDOC, SIRT5, MNAT1, ALDH1L2, GPAT4, CCDC8, CCL20, PRX, CATSPERQ, ANXA3, RBM47, JPH1, RASGRP1, AGER, LONP1, RHPN2, PDE10A, ACSF2, TMEM145, SNCG, MKNK2, ATG9B, CD83, TBX18, EXOC4, STAC3, NPEPL1, SPOCK2, CDH1, JAG1, SLC16A3, PVR, GPRIN3, GOLGA7B, ERBB3, PAX9, ZCCHC7, ADGRA1, ALDH3B1, FBLN7, EPCAM, NIPAL1, VCAN, FLCN, FGF1, CDC42EP1, DAPK3, MAPK12, PCID2, DUS3L, CLDN4, CRY2, EEIG1, ENOX1, PLD2, EHF, ZC3H12A, MAGI3, NUDT6, ACBD4, RND1, KCNK6, TUBE1, CAPN6, CCDC107, MARVELD3, GLDN, NOS3, DLL1, TTC39A, NKX2-1, TBXA2R, NUPR1, GABARAPL1, ABHD11, SFN, ATG4D, CAPN5, REPIN1, ALX1, EHD1, TMCO4, CDKN2D, HNF1B, SEZ6L2, ST14, TDRD7, SLC22A15, FLNB, SULT4A1, PSMF1, CPE, OTUB2, SH3BP4, ATG14, CRTC2, SPTY2D1, RHOV, COASY, MTURN, GPR158, LPAR2, FBXO42, SYNGR1, AMBRA1, KIRREL2, ZMYND10, MBIP, TMEM130, P4HA2, CLDN1, CLDN6, MDM4, MFNG, HS3ST3B1, PPFIBP2, MAOB, UBA7, AKR1A1, ADAM15, YPEL4, NIPSNAP1, HIPK4, CLK3, RSAD1, TNFAIP8, SH2D5, RLIM, WDR54, FOXA1, RBKS, MRPS2, GPR155, GPI, PRKAB2, KLF5, CDK20, MID2, ATP6V1C2, NELFA, ZCCHC9, CCDC85C, HMGCL, CIART, HPCAL4, ARSL, GK5, LY75, NAGA, TMC7, CSDC2, NEDD4L, CD109, WFDC1, SCNN1A, FLT3LG, NCKIPSD, FARP2, TGM2, EPDR1, AK5, CSGALNACT1, CDC42EP2, SLC1A4, CSPG4, SLC27A1, NPHS1, SYNM, MXI1, PRR5, OVOL1, ANKRD33B, ARHGEF6, EPAS1, FN1, ATP6V1B1, PTPRN, SNAI2, GPR87, TM7SF2, DDIT3, ZFPL1, EVPL, SLC1A5, SLC2A3, ANGPTL4, PRR15L, PSME2, AKNA, AGAP1, COX15, SPINT1, SIX4, MMP28, BNIP3, ADIRF, RUNDC3A, EXD3, FCHSD1, PUS3, RARRES2, TRIM29, PKD2L1, VDAC2, TMC6, SLC27A3, WARS1, ANO2, CDH26, DNAJC4, PPP1R3B, CASP7, KIAA1755, IGFBP2, CACNA1A, PRPF3, FOXO3, CCDC186, LENG1, SESN3, TMEM134, TFAP4, CLDN7, IL23A, DNLZ, HYKK, RIPOR2, STAT5A, VPS37C, ALKBH8, ADH6, POLR2I, SH2D4A, SERPINB10, SDCCAG8, ACBD6, ING2, MGLL, SH3BP5, ARRDC4, IFT43, PFKL, BNC1, TMBIM1, ADAMTSL1, ZNF677, DNAL4, FBXL12, IFI27L2, UIMC1, IKBKE, OS9, PIGS, WHR1, BTBD6, TBC1D17, ELL2, CLN3, LEF1, RBM43, CDK3, LAMA3, GRHL2, ATF2, LMO7, EIF2B5, FBXL6, SEMA4G, CLCN6, TAPBPL, RAB11FIP4, BDH2, IRF6, TRIB3, AK4, ARHGEF5, DAPK2, ETHE1, KCNN1, TATDN1, GPRC5C, PCYT1B, GCAT, VPS11, SH2D3A, PDCD2L, GTPBP2, STARD3, WDR59, BCKDHA, NTS, RAD52, LXN, EIF3D, MINDY4, USP43, ZNF711, CHCHD10, SLC28A1, GPT, KIAA1217, SHMT2, RAB33A, CDA, SIRT2, HSD17B14, EAF2, CNOT3, HTRA3, PHF20, COL8A2, AGPAT4, CYP39A1, ARRDC2, MIPOL1, PATJ, HSPA5, WNT2, RFLNA, SMIM1, GMPPA, KCNN4, MFGE8, SMOC1, USP15, SMYD3, DENND2D, NEB, RP2, TNFRSF18, SHC4, GPC5, ABCC1, ENPP3, CAMK2A, SCRN2, PER1, H1-4, RARS1, CCDC181, IGFBP6, ZNF592, ADM, RHBDD2, ACER2, KAT8, RASGRP2, ZNF385D, TAF1D, TMUB1, SLC28A3, EBPL, CNNM4, CTSH, RHBDL2, NEURL3, ARFIP2, SLC50A1, NOX4, MIGA2, PKIA, SULF2, SLC9A5, CCDC138, FGF23, SPINT2, CPOX, UGP2, LONP2, RARB, IGSF9, DAPP1, SGSM1, CCHCR1, DUSP8, BCL2L14, IRF9, ABCA1, TNFAIP2, DENND6B, ADGRA2, PLEKHM2, SLC16A11, PRR19, MYL6B, ARHGEF28, PERP, PSPH, PIM1, HSPB7, KANSL1, SAP30, VTCN1, AK8, NCF1, ELOVL7, PRDX5, MPST, FAM167A, MMS19, PLEKHS1, NCAM1, POR, UNC119, RITA1, DEPP1, CDCP1, LSR, NFKBIE, ARMH3, LRRC32, ABHD10, NFKBIL1, PARP6, PMAIP1, MRPL45, PFKFB3, SLC39A14, DDIT4, EFNA1, PIK3IP1, TIAL1, GABRA2, HDDC3, ARHGAP32, KRT19, GDPD5, CCDC112, PPARGC1A, AFAP1L1, CFTR, SSBP2, METTL27, MB21D2, MTHFD2, COL18A1, TUBB2B, FOXA2, PALLD, MYH14, GPT2, SLC17A7, TXNL4B, ITPKA, TMSB10, ABHD4, TMEM63A, DUSP1, PLEKHA4
